Gene lists read by software from the paper's tables and supplementary files (Rummagene). Names were converted to human gene symbols, whatever the organism studied; row order is not kept.

Genes (7): ATP2A3 ITPR3 PLCB1 TRPC1 TRPM6 TRPM7 TRPM8
Column: 41598_2017_Article_2713.nxml--Gene_Symbol
Caption: To determine the mechanism by which HYD**1**  Microarray gene expression profiling of NCI-H929 and H929-60 cellsITPR3PLCB1TRPC1TRPM7ATP2A3TRPM6TRPM8

Paper: PMC5457439
